Paper: PMC10907344
Gene lists read by software from the paper's tables and supplementary files (Rummagene). Names were converted to human gene symbols, whatever the organism studied; row order is not kept.

Column: 41467_2024_46307_MOESM1_ESM.pdf-5-Unnamed_0
Genes (36): ALK, ATF1, BAP1, BRCA1, CCNE1, CDKN1B, CRKL, CYP2A6, DHFR, EPAS1, ERCC4, FANCA, FGFR1, FOXP1, GRM8, HNF1B, IGF2, JAK3, KMT2C, MITF, MTRR, NF1, NQO1, PARP1, PIK3C3, PRKCB, RAC1, RASGEF1A, RPTOR, SETBP1, SMARCB1, STAT1, TNFRSF11A, TSHR, UNG, XRCC4

Column: 41467_2024_46307_MOESM1_ESM.pdf-5-Unnamed_1
Genes (37): ABCB4, ATIC, BARD1, BRCA2, CDKN1C, CSF1R, CYP2A7, DICER1, EPCAM, ERCC5, FANCC, FGFR2, FRG1, GSTM1, HRAS, IKBKE, JARID2, MAX, MLH1, MUC5B, NF2, NRAS, PARP2, PIK3CA, POLD1, PRKCI, RAC3, RB1, RRM1, SETD2, SMO, STAT3, TERT, TNFRSF14, TTF1, VAMP2, XRCC5

Column: 41467_2024_46307_MOESM1_ESM.pdf-5-Unnamed_2
Genes (39): APC, ATM, BAX, BRD4, CD74, CDKN2A, CTCF, CYP2B6, DLL3, EPHA2, ESR1, FANCD2, FGFR3, GATA1, GSTM4, HSPB1, IKZF1, JUN, KRAS, MCL1, MLH3, MUTYH, NFE2L2, NRG1, PAX5, PIK3CD, POLD3, PRKDC, RAD50, RCC1, RUNX1, SF3B1, SOCS1, STK11, TET2, TNFRSF19, TUBB3, VEGFA, YAP1

Column: 41467_2024_46307_MOESM1_ESM.pdf-5-Unnamed_3
Genes (39): ABL1, APEX1, ATR, BCL2, BRIP1, CDA, CDKN2B, CTLA4, CYP2C19, DNMT3A, EPHA3, ETV1, FANCE, FGFR4, GATA2, GSTP1, IDH1, IL13, KDM5A, LHCGR, MDM2, MLLT1, MYC, NFKB1, NSD1, PBRM1, PIK3R1, POLE, RAD51, RECQL4, RUNX1T1, SGK1, SOS1, STMN1, TFG, TNFRSF1B, TYMS, VHL, ZNF2

Column: 41467_2024_46307_MOESM1_ESM.pdf-5-Unnamed_4
Genes (34): AR, ATRX, BTG2, CDC73, CDKN2C, CTNNB1, CYP2C9, DOT1L, EPHA5, ETV4, FANCF, FH, GATA3, GSTT1, IDH2, IL1A, LIG3, MDM4, MLLT3, NFKBIA, NTRK1, PIK3R2, POLH, PRSS1, RAD51B, RELA, SBDS, SKP2, SOX2, SUFU, TNFSF11, U2AF1, WAS, ZNF217

Column: 41467_2024_46307_MOESM1_ESM.pdf-5-Unnamed_5
Genes (35): AIP, ARID1B, AXIN2, BCR, CASP8, CDK12, CHD4, CYP3A5, DUSP2, ERBB4, EWSR1, FANCL, FLT3, GNA11, HDAC9, IFNE, IRF1, KIT, LMO1, MEF2B, MYH9, NOS3, NUTM1, PDGFRA, PLCB4, PRDM1, PTEN, RAD54L, SDHB, SMAD2, SPRY4, TAP1, TMEM127, TP53, XPA

Column: 41467_2024_46307_MOESM1_ESM.pdf-5-Unnamed_6
Genes (38): AKT1, ARID2, AXL, BIRC3, CBL, CDK4, CHD8, CXCR4, CYSLTR2, EGFR, EXT1, FANCM, FLT4, GNAQ, HGF, IFNG, IRF2, KITLG, LRP1B, MAP2K4, MEN1, MSH2, NAT1, NOTCH1, PAK2, PDGFRB, PLK1, PREX2, PTK2, RAD9A, RHOA, SDHC, SMAD3, SRC, TAP2, TMEM167A, TP63, XPC

Column: 41467_2024_46307_MOESM1_ESM.pdf-5-Unnamed_7
Genes (38): AKT2, ARID5B, B2M, BLM, CBLB, CDK6, CHEK1, CYLD, DAXX, EIF1AX, ERCC1, EXT2, FAT1, FOXA1, GNAS, HLA-A, IFNGR1, ITGB6, KLLN, LYN, MAP3K1, MET, MSH6, NBN, NOTCH2, PAK3, PDK1, PRF1, PTPN11, RAF1, RICTOR, SDHD, SMAD4, SRSF2, TBK1, TMPRSS2, TPMT, XRCC1

Column: 41467_2024_46307_MOESM1_ESM.pdf-5-Unnamed_8
Genes (34): AKT3, ASCL4, BAD, BMPR1A, CDK8, CHEK2, CYP19A1, DDR2, ERCC2, EZH2, FBXW7, FOXL2, GRIN2A, HMOX1, IFNGR2, JAK1, LZTR1, MAP3K4, MGMT, MTHFR, NCOR1, NOTCH3, PALB2, PGR, PMS1, PRKACA, PTPN13, RARA, RNF43, SMAD7, SRY, TEK, TSC1, XRCC2

Column: 41467_2024_46307_MOESM1_ESM.pdf-5-Unnamed_9
Genes (36): ALDH2, ASXL1, BAK1, BRAF, CCND1, CDKN1A, CREBBP, CYP2A13, DENND1A, EP300, ERCC3, EZR, FGF19, GRM3, HNF1A, IGF1R, JAK2, KMT2B, MALT1, MIF, MTOR, NEIL1, NPM1, PALLD, PHOX2B, PMS2, PRKAR1A, QKI, RARG, ROS1, SMARCA4, STAG2, TEKT4, TNFAIP3, TSC2, XRCC3

Column: 41467_2024_46307_MOESM2_ESM.pdf-5-Gene
Genes (6): CDKN2A, EP300, LRP1B, NFE2L2, NOTCH1, TP53

Column: 41467_2024_46307_MOESM4_ESM.xlsx-Figure_1B-Gene
Genes (87): ALK, ARID1A, ARID1B, ARID2, ASXL1, ATM, ATRX, AXIN2, BRCA2, CBL, CCND1, CDC73, CDK12, CDK4, CDKN2A, CEBPA, CHD4, CHEK2, DDR2, DNMT3A, DPYD, EGFR, EP300, EPHA2, EPHA3, ERBB2, ERBB4, FAT1, FBXW7, FGF19, FGFR1, FLT1, GATA2, GATA4, GRIN2A, HDAC1, HMOX1, IFNG, IKBKE, JARID2, KEAP1, KRAS, LRP1B, MAPK1, MDM4, MTOR, NFE2L2, NOTCH1, NOTCH2, NSD1, NTRK2, NTRK3, PAX5, PDE11A, PDGFRA, PDGFRB, PGR, PHOX2B, PIK3C3, PIK3CA, PKHD1, PMS1, POLD1, PPM1D, PPP2R1A, PPP2R2A, PREX2, PTCH1, PTEN, PTPN13, QKI, RAD51C, RB1, RICTOR, SERPINE1, SMAD4, STAT3, STK11, TERT, TET2, TGFBR2, THADA, TP53, UGT1A1, VEGFA, WRN, XRCC3

Column: 41467_2024_46307_MOESM4_ESM.xlsx-Figure_1C-Gene
Genes (158): ABCB1, ALK, APC, ARID1A, ARID1B, ARID2, ASXL1, ATM, ATRX, AXIN2, BAP1, BARD1, BCR, BMPR1A, BRCA2, BRIP1, CBL, CCND1, CCNE1, CD274, CDC73, CDK12, CDK4, CDKN1B, CDKN2A, CDKN2B, CEBPA, CHD4, CHEK2, CTNNB1, CUL3, DNMT3A, DPYD, EGFR, EP300, EPHA2, EPHA3, ERBB2, ERBB3, ERBB4, ERCC3, ERCC4, ERCC5, ESR1, EXT1, FANCC, FAT1, FBXW7, FGF19, FGFR1, FGFR2, FGFR3, FLT1, FLT3, FLT4, GATA2, GATA4, GNAS, GRIN2A, GRM8, HDAC1, HDAC9, HGF, HMOX1, IFNG, IFNGR1, IGF1R, IKBKE, JAK2, JARID2, KEAP1, KIT, KMT2A, KMT2B, KRAS, LRP1B, MAPK1, MCL1, MDM4, MECOM, MED12, MLH3, MSH6, MTOR, MTRR, MYC, NF1, NF2, NFE2L2, NKX2-1, NOS2, NOTCH1, NOTCH2, NRG1, NSD1, NTRK2, NTRK3, PALB2, PARP1, PAX5, PDE11A, PDGFRA, PDGFRB, PGR, PIK3C3, PIK3CA, PKHD1, PMS1, PMS2, POLD1, PPM1D, PPP2R1A, PPP2R2A, PREX2, PRKCI, PTCH1, PTEN, PTK2, PTPN13, QKI, RAC1, RAD50, RAF1, RB1, RHBDF2, RICTOR, RNF43, ROS1, SERPINE1, SETBP1, SMAD2, SMAD3, SMAD4, SMARCA4, SOCS1, SOX2, SPRED1, SRSF2, STAG2, STAT3, STK11, TERT, TET2, TGFBR2, THADA, TOP1, TP53, TP63, TSC1, TTF1, UGT1A1, VEGFA, WT1, XPA, XRCC3, YAP1, ZNF217, ZNF703

Column: 41467_2024_46307_MOESM4_ESM.xlsx-Figure_1D-STAG2
Genes (174): ABCB1, ALK, APC, ARID1A, ARID1B, ARID2, ASXL1, ATM, ATRX, AXIN2, BAP1, BARD1, BCR, BMPR1A, BRCA2, BRIP1, CBL, CCND1, CCNE1, CD274, CDC73, CDK12, CDK4, CDKN1B, CDKN2A, CDKN2B, CEBPA, CHD4, CHEK2, CTCF, CTNNB1, CUL3, DICER1, DNMT3A, DOT1L, DPYD, EGFR, EP300, EPHA2, EPHA3, ERBB2, ERBB3, ERBB4, ERCC3, ERCC4, ERCC5, ESR1, ETV6, EXT1, FANCC, FANCL, FANCM, FAT1, FBXW7, FGF19, FGFR1, FGFR2, FGFR3, FLT1, FLT3, FLT4, GATA2, GATA4, GNAS, GRIN2A, GRM8, HDAC1, HDAC9, HGF, HMOX1, IFNB1, IFNG, IFNGR1, IGF1R, IKBKE, INPP4B, JAK2, JARID2, KEAP1, KIT, KMT2A, KMT2B, KRAS, LIG4, LRP1B, MAP2K1, MAPK1, MCL1, MDM4, MECOM, MED12, MLH3, MSH6, MTOR, MTRR, MYC, NF1, NF2, NFE2L2, NKX2-1, NOS2, NOTCH1, NOTCH2, NRAS, NRG1, NSD1, NTRK2, NTRK3, PALB2, PARP1, PAX5, PDE11A, PDGFRA, PDGFRB, PGR, PIK3C3, PIK3CA, PKHD1, PMS1, PMS2, POLD1, PPM1D, PPP2R1A, PPP2R2A, PREX2, PRKCI, PTCH1, PTEN, PTK2, PTPN13, QKI, RAC1, RAD50, RAF1, RB1, RET, RHBDF2, RICTOR, RNF43, ROS1, RRM1, RUNX1, SERPINE1, SETBP1, SMAD2, SMAD3, SMAD4, SMARCA4, SOCS1, SOX2, SPRED1, SRSF2, STAG2, STAT3, STK11, SUFU, TERT, TET2, TGFBR2, THADA, TOP1, TP53, TP63, TSC1, TTF1, UGT1A1, VEGFA, WT1, XPA, XRCC3, XRCC5, YAP1, ZNF217, ZNF703

Column: 41467_2024_46307_MOESM4_ESM.xlsx-Figure_1D-Gene; 41467_2024_46307_MOESM4_ESM.xlsx-Figure_S2-Gene_1
Genes (145): ABCB1, ALK, APC, ARID1A, ARID1B, ARID2, ASXL1, ATM, ATRX, AXIN2, BAP1, BARD1, BCR, BMPR1A, BRCA2, BRIP1, CBL, CCND1, CCNE1, CD274, CDC73, CDK12, CDK4, CDKN1B, CDKN2A, CDKN2B, CHD4, CHEK2, CTNNB1, CUL3, DOT1L, DPYD, EGFR, EP300, ERBB2, ERBB3, ERBB4, ERCC3, ERCC4, ERCC5, ESR1, ETV6, EXT1, FANCC, FANCM, FAT1, FBXW7, FGF19, FGFR1, FGFR2, FGFR3, FLT1, FLT3, FLT4, GATA4, GNAS, GRIN2A, GRM8, HDAC9, HGF, IFNG, IFNGR1, IGF1R, IKBKE, JAK2, JARID2, KEAP1, KIT, KMT2A, KMT2B, KRAS, LRP1B, MAP2K1, MCL1, MDM4, MECOM, MED12, MLH3, MSH6, MTOR, MTRR, MYC, NF1, NF2, NFE2L2, NKX2-1, NOS2, NOTCH1, NOTCH2, NRG1, NSD1, NTRK3, PALB2, PARP1, PDE11A, PDGFRA, PDGFRB, PIK3C3, PIK3CA, PKHD1, PMS2, PPM1D, PPP2R1A, PREX2, PRKCI, PTCH1, PTEN, PTK2, PTPN13, QKI, RAC1, RAD50, RAF1, RB1, RET, RHBDF2, RICTOR, RNF43, ROS1, RUNX1, SERPINE1, SETBP1, SMAD2, SMAD3, SMAD4, SMARCA4, SOCS1, SOX2, SPRED1, SRSF2, STAG2, STAT3, THADA, TOP1, TP53, TP63, TSC1, TTF1, VEGFA, WT1, XPA, XRCC3, YAP1, ZNF217, ZNF703

Column: 41467_2024_46307_MOESM4_ESM.xlsx-Figure_1D-Gene_1; 41467_2024_46307_MOESM4_ESM.xlsx-Figure_S2-Gene
Genes (77): ALK, ARID1A, ARID1B, ARID2, ASXL1, ATM, ATRX, AXIN2, BRCA2, CBL, CCND1, CDC73, CDK12, CDK4, CDKN2A, CEBPA, CHD4, DNMT3A, EP300, EPHA2, EPHA3, ERBB2, ERBB4, FAT1, FGF19, FLT1, GATA2, GATA4, GRIN2A, HDAC1, HMOX1, IFNG, JARID2, KEAP1, KRAS, LRP1B, MAPK1, MDM4, MTOR, NFE2L2, NOTCH1, NOTCH2, NSD1, NTRK2, NTRK3, PAX5, PDE11A, PDGFRA, PDGFRB, PGR, PIK3C3, PIK3CA, PKHD1, PMS1, POLD1, PPM1D, PPP2R1A, PPP2R2A, PREX2, PTCH1, PTEN, PTPN13, QKI, RB1, RICTOR, SERPINE1, SMAD4, STAT3, STK11, TERT, TET2, TGFBR2, THADA, TP53, UGT1A1, VEGFA, XRCC3

Column: 41467_2024_46307_MOESM4_ESM.xlsx-Figure_1D-GATA4
Genes (43): ALK, ARID1A, ARID1B, ASXL1, AXIN2, CBL, CCND1, CDK4, CDKN2A, CHD4, EP300, ERBB4, FAT1, FGF19, FLT1, GRIN2A, IFNG, JARID2, KEAP1, LRP1B, MDM4, MTOR, NFE2L2, NOTCH1, NOTCH2, NSD1, NTRK3, PDE11A, PDGFRA, PIK3C3, PIK3CA, PKHD1, PPP2R1A, PREX2, PTCH1, QKI, RB1, SERPINE1, SMAD4, STAT3, THADA, TP53, VEGFA

Column: 41467_2024_46307_MOESM4_ESM.xlsx-Figure_2A-Unnamed_1
Genes (72): ALK, APC, ARID2, ASXL1, ATM, BAP1, CBL, CDKN2A, CHEK2, CTCF, CYP2A6, DDR2, DICER1, DNMT3A, DOT1L, DPYD, EP300, ERBB4, FANCL, FBXW7, FGF19, FGFR1, FLT1, GRM8, HMOX1, IFNB1, IFNG, IKBKE, INPP4B, JARID2, KMT2A, KRAS, LIG4, LRP1B, MLH3, MTOR, MTRR, NFE2L2, NOTCH1, NOTCH2, NRAS, NSD1, NTRK2, NTRK3, PAX5, PGR, PHOX2B, PIK3CA, PKHD1, PMS1, PPM1D, PPP2R2A, PRKCI, PTCH1, PTEN, QKI, RHBDF2, RICTOR, ROS1, RRM1, SERPINE1, SETBP1, SMAD4, SOCS1, STAG2, SUFU, TBK1, TERT, TP53, WRN, WT1, XRCC5

Column: 41467_2024_46307_MOESM4_ESM.xlsx-Figure_S3A-Gene
Genes (58): ARID1A, ARID1B, ASXL1, AXIN2, CBL, CDKN1B, CDKN2A, CHD4, CHEK2, CUL3, EP300, ERCC3, ESR1, ETV6, FAT1, FLT3, GATA4, HGF, IFNG, IKBKE, JAK2, JARID2, KEAP1, LRP1B, MAP2K1, MTOR, NF1, NFE2L2, NOS2, NOTCH1, NOTCH2, NRG1, NSD1, PARP1, PDE11A, PDGFRA, PIK3C3, PIK3CA, PKHD1, PPM1D, PTEN, QKI, RAD50, RB1, RHBDF2, ROS1, RUNX1, SERPINE1, SETBP1, SMAD4, STAG2, STAT3, THADA, TP53, TSC1, VEGFA, XRCC3, YAP1
